Paper: PMC3547830
Gene lists read by software from the paper's tables and supplementary files (Rummagene). Names were converted to human gene symbols, whatever the organism studied; row order is not kept.

Column: pgen.1003201.s014.xlsx-Table_S4-Unnamed_1
Caption: found that the lincRNA XLOC_009878 is strongly co-expressed with the neighboring protein-coding gene MYL2 (**Table S4**)  Identification of co-expressed genes for lincRNA LOC100131138 using GeneNetwork.(XLSX)  Click here for additional data file
Genes (146): XIRP1, OBSCN, MB, CACNG1, TRIM54, HHLA1, SLN, SRL, GUCA1A, ANKRD2, FBXO40, ACTN2, CKMT2, CA3, LIPI, IDI2, ZSCAN10, SMYD1, PPP1R3A, ZIC3, RTN2, MYL11, HRC, MYF6, PPDPFL, APOBEC2, COX6A2, ZFP42, KLHL40, TNNI2, DPPA4, SH3BGR, MYL1, MYOZ1, COQ8A, UTF1, MYOZ2, MYH7, LRRC2, METTL21C, MYL6B, LOXHD1, CNMD, SMCO1, PGAM2, ENO3, COX7A1, HSPB3, DNMT3B, MYOM1, MYOT, MYBPC2, ART3, TRIML2, KCNA7, ATP1A2, FBP2, MSS51, TXLNB, TMEM182, UCP3, AMPD1, PYGM, ABRA, RPL3L, KLHL34, TNNT3, TNNC1, FGF19, TNNI1, TPM3, NRAP, PEBP4, MYH2, UNC45B, LINGO1, IGFL1, ATP1B4, FOXH1, CSRP3, MYBPC1, MYL3, CASQ1, PPP1R27, NMRK2, PRDM14, DHRS7C, ITGB1BP2, PDLIM3, ATP2A1, NEB, DUSP26, GDF3, STAC3, ACTA1, MYH1, CORO6, L1TD1, TTN, SYNPO2L, CFAP95, LEFTY2, SMTNL1, LMOD2, CMYA5, ACTN3, CER1, FSD2, TNNC2, VGLL2, TNNT1, CAVIN4, MYOZ3, LDB3, CACNB1, KLHL41, KLHL31, TMEM52, LRRC39, CASQ2, SMTNL2, MYPN, MLIP, JPH1, SMPX, TRIM63, MYOM2, TCAP, HHATL, ACTC1, XIRP2, CAV3, MYL2, CKM, LMOD3, HJV, C10orf71, USP13, KBTBD12, TPM2, ASB5, MYH6, NODAL, CACNA1S, TRDN, SYT6

Column: pgen.1003201.s014.xlsx-Table_S4-Unnamed_2
Genes (151): MYF6, CKM, MYBPC1, TNNT3, ABRA, C4orf54, LRRC2, MYH7, HSPB3, TPM3, ENO3, USP13, DUSP26, IGFL1, TRIM54, UTF1, AMPD1, MYL2, L1TD1, STRIT1, FOXH1, PEBP4, TNNC1, SMCO1, SMTNL1, XIRP2, ATP2A1, HRC, ATP1A2, CAV3, KLHL41, C10orf71, JPH1, KLHL34, MYL1, CASQ2, MYL11, GDF3, KLHL40, TMEM52, TMEM182, NRAP, MB, TNNT1, CAVIN4, MYBPC2, ZSCAN10, LRRC39, FBP2, XIRP1, DNMT3B, CER1, FAM240C, TRIML2, MYOM1, KLHL31, LOXHD1, IDI2, MYOZ2, FBXO40, CKMT2, MYH6, CSRP3, HHATL, COX6A2, NMRK2, KBTBD12, SMYD1, FGF19, MYPN, OBSCN, ANKRD2, LIPI, ATP1B4, TTN, ITGB1BP2, PRDM14, MYOZ3, TCAP, MYH2, PPP1R3A, SLN, MYOZ1, CACNB1, CACNA1S, PGAM2, CFAP95, LEFTY2, CORO6, STAC3, HJV, TRIM63, KCNA7, SMTNL2, SH3BGR, PPDPFL, MYL3, CASQ1, MYOT, CA3, DHRS7C, NEB, TPM2, LMOD3, APELA, CACNG1, MYOM2, TNNI1, ASB5, PPP1R27, NODAL, TNNC2, TNNI2, APOBEC2, COX7A1, VGLL2, COQ8A, ACTN3, LDB3, UCP3, LINGO1, SYNPO2L, LMOD2, TRDN, SYT6, CMYA5, GUCA1A, PYGM, UNC45B, HHLA1, MRLN, CNMD, ART3, RTN2, MLIP, METTL21C, SMPX, ACTN2, PDLIM3, ACTA1, MYH1, RPL3L, SRL, FSD2, ZIC3, TXLNB, DPPA4, ACTC1, MYL6B, MSS51, ZFP42
